Source: Rummagene, which extracts columns of genes from supplementary tables. Genes are given as human symbols even where the study used another organism, and not in the table's order.

Genes (2178): NEK6, ALPL, DAPK3, VWF, ALDH8A1, STK38L, DGAT1, CDCP1, RYK, GPR153, TUBB, CAPN1, TCN1, PIK3C2B, FPGS, ANXA1, CPA5, SLPI, PPT1, MMP17, GRIK4, GSTO2, SUCNR1, FER, VSIG2, PPIL3, CD22, LILRA2, FST, CD4, SIGLEC10, VAMP2, SPOCK2, ADORA2B, NFKBIA, RGS12, MAP3K12, PON2, ACVRL1, CTSS, SPINT2, TRPC3, CD274, KCNT1, SOD2, ARSG, TNIK, MAP2K5, CLEC3B, ATP7B, GPI, LGALS3BP, GGH, CRIM1, EMILIN2, CRISP2, GSTZ1, ACRBP, C1QC, RETN, ITIH4, RPS6KB1, GPR17, ACP1, HTT, LAP3, FKBP11, CALM3, ISG15, DPEP2, H1-0, CMKLR1, SERPINE2, KLHL6, CDK11B, LGALS9, PIGT, SNAP23, CFH, ADRB2, KLF5, TUB, TGM3, TNFRSF13C, NAPSA, F11R, AZIN1, KLRK1, CD52, TMEM9B, CD6, HCAR1, TEK, SIRT3, RECQL, MUC16, FAAH, CRHR2, CDKN1A, SUMF1, CFD, CYP2J2, CYP4F12, TNFAIP2, KBTBD8, GPR146, GNPTG, CDH2, MYLK, SULT1A2, TWSG1, ALDH6A1, SFN, PSMG3, IKBKB, FAM3B, PVR, IL6ST, CTLA4, CDK5R1, IL12RB1, M6PR, SPX, HSP90AA1, ADH5, BTN3A1, CTRC, KISS1R, HKDC1, ITPR2, PTPRF, P2RX6, TRPV2, GSTM2, MAP3K4, SLC29A3, CST3, TUBB6, ABCC4, SGSH, PLXNC1, RIOK2, CXCR2, NR2F6, CDK13, CASP3, SLC24A1, SEMA6B, CNP, MAPK8, TP53, KCNK7, ALDH16A1, TSG101, ITGA9, CBR1, RPS6KB2, NUCB1, CCL3L3, NUP210, ST3GAL4, GNAS, GPR161, HIPK3, HPX, SYK, VAMP8, PRRT3, WNT5B, COL7A1, SAMD1, CTBS, LGALS8, MLX, TUBB4A, IRAK2, COL24A1, KYNU, SIGLEC11, SLC12A3, COMT, PTPN1, TAS1R3, FUCA1, XYLT1, GPR20, S100A12, TNFSF13B, BMPR2, CD28, IL1RAP, TNFSF13, CD300LB, APOL1, AOAH, LAMA5, TAC4, MFNG, MST1, H3C6, INSL3, PTGDR2, PTGER2, GPR141, COL26A1, TAFA1, PLA2G7, TUBA4A, TAB1, PPME1, ODC1, PKD2L2, VAMP1, VIT, CTSH, CD160, TLR4, CD79B, SLC22A31, BRCA1, STAT3, TIMP3, ADORA3, FGF9, RPS6KA4, CPA3, ECRG4, FCER2, IL17RC, LCN8, JAK2, COL13A1, NEK11, IL18RAP, BIRC3, F5, PTPN12, THBS3, H6PD, IFNAR1, EPHB3, METAP1, CYP51A1, IMPA2, IGF1R, CYP21A2, MYLK4, MAP3K9, EFNA1, GABRR2, DPP4, C1R, TRPV4, GRIK1, PLCG2, BACE1, ADK, IL1R2, RB1, H1-2, FES, SCARB1, IGFBP7, FLT4, ICMT, SPINK2, RRM2B, S100A8, SIGLEC5, ILK, PAK4, MAST4, GSTA4, CR1L, GART, MGST2, BMP4, CLCN3, PSMB7, DMPK, ATP1A4, HS3ST1, TLR10, DERL1, ABCC10, PDE4A, ST14, UGCG, PTPRA, POLB, SERPING1, FCGBP, SEMG1, TUBE1, CHGB, APOBEC3A, VEGFA, SLC7A8, S1PR1, GPR25, KLHL26, DCT, SPARC, MGAT4A, TRIB3, DAPK1, PPIH, KLHL27, ITGA6, MATK, ADAMTS1, CD70, NRG1, GUSB, EXTL2, DRAXIN, DHRS12, ELOVL6, DKK3, EGF, PKN1, RNASE3, CCND2, FKBP15, TNFRSF10C, TNFRSF17, TXNRD2, STK17B, CYP4F2, AKT2, FFAR2, PSMB8, DHRS4, C1QB, CAMK1, WEE1, SGK1, ADGRL1, FMO4, RORC, CCR6, PTK6, TPP1, ABCA7, LDLR, KDM4C, JAM3, MCHR1, KCNJ2, DYRK1A, BMP1, GP5, ECM1, TSHR, GABBR1, VPREB1, TLR5, DNASE1, KCNN4, TNFSF10, MLYCD, KARS1, NAXE, NECTIN2, DEFA4, PDE6C, TSPEAR, PGLYRP2, PSMB1, PPM1B, GCK, H3C2, CXCL8, UGT2B17, PIK3IP1, CORIN, FCGR3B, COL5A2, UTS2, GDF11, CYP4F22, ITPR3, LYZ, MAN2B1, COL11A2, GRIN3B, PSMA6, ITIH2, CCR5, MYO3B, MPZ, SBK1, CD3E, BMP2K, CD320, KSR1, SAE1, SRD5A1, DNASE1L3, RYR2, ADRB1, SENP6, PDE4D, SLAMF8, SIDT2, SIRPA, SPON2, BCR, TLR6, BLK, MMP28, DCPS, ROR2, CCR7, TDP1, ABCB1, PPARD, PTGDS, CELA1, GZMM, HDAC4, IL17RE, EIF4E, S100A13, SFTPB, SLC19A1, GRK3, C3, UTP11, GPR84, DBH, LTBP4, SLC1A7, CYP2E1, GYPA, WNT11, ITGA5, DAG1, GPR19, OBSCN, SMN2, EHMT2, PLD2, APAF1, NAALAD2, PTH2R, ADM2, GSTO1, PDE6G, PGGT1B, CAPZA2, PSMA4, PCSK7, MARK2, ADAMTS10, CPT2, SCPEP1, LEPR, FSTL4, UGT2B28, CD1C, TESK2, CHRNE, PPIL1, SLCO3A1, PMEL, GPX3, CHI3L2, H3-3B, ANXA2, CCR9, ACACA, FCGR3A, KEAP1, GLO1, PRKCH, LAMB3, MBNL1, HDAC11, MATN2, NID1, CLCF1, NOG, LRRK1, UGT2B11, AKR1C1, LILRB2, KCNA6, IMPG2, NQO1, AKR1C2, CATSPER1, UGT8, ATG4B, EGLN1, OXSR1, FCRL1, KLHL29, CDK14, SIGLEC12, IGFBP6, SIRPG, NUAK2, ATIC, EPHX1, ACVR2B, FBP1, ANKK1, P2RX1, IL18, PRKCSH, ITPR1, ATP1B1, NUCB2, VRK2, ANTXR2, CCR3, CDH1, HLA-A, LAMB2, FCER1A, FCN1, CD83, SCGB3A1, STK39, SLC22A4, CCRL2, PRB3, CD300LD, PSEN1, AURKC, KLHL2, CD81, FBN1, IL17D, IL16, RNASE2, PRADC1, NECTIN1, HSD17B1, BRD2, RAB35, COL9A3, NENF, CTSZ, CXCL10, KLHL21, CTSW, F7, CKLF, FCRL2, SLC12A6, HEBP1, PDE8A, SPP1, EGLN3, PTPRC, MAPK13, UBA6, GPM6A, MAP2K2, LIG1, NEK3, GBA2, OPRL1, CAMKK2, SCN8A, ITGA2, KBTBD2, KCNB1, CD48, ERP44, AKR1C3, CILK1, ICAM2, TNF, GYPC, FARS2, PKN3, NPPA, ALOX12, RNASE6, KCNJ12, EREG, MAPK1, AMY2B, CCL5, CNR1, CD244, GSK3B, HTRA1, SLC12A1, MCOLN1, TNFRSF10A, KLHL30, ABAT, MPI, S100B, GALK1, CRTAM, ACVR2A, NOTCH4, BLM, FGR, PARP2, RAD51, NOS3, SFTPD, TAOK3, ADAM8, PLA2G6, AXL, EP300, DAGLB, CCNA1, QPCT, SOAT1, EIF2AK2, SLC22A16, BMP8B, OXTR, HRAS, SLC6A13, DGCR6, GSTM1, SERPINB2, PTGER4, XBP1, SPACA3, SLC27A1, CD5, IL11RA, GGCX, KCNK6, FPR2, SDC2, CD14, NELL2, RTN3, DDR1, CHST2, COQ8B, FSTL3, PNP, CALM1, GPX4, PRKG2, LTB, DPP9, ZP3, DEAF1, PROC, HPD, KCNA3, CHL1, FBLN2, ABHD12, GSTM3, DHRS1, RELT, PRF1, STK3, SFRP5, LRRN3, CHRFAM7A, GUCY2C, PRKD1, CHI3L1, ATG4C, ACKR1, BCL2L2, TPSAB1, UMPS, OPN1SW, TPCN1, TMED9, NAT1, KLHL23, VSTM1, KDSR, ALDH5A1, TBXAS1, XCL2, PPIA, CD101, CD3G, POR, IRAK4, IFNAR2, TXN, KLHL18, LYN, TAPBPL, BRD3, DCLK2, GFM2, GGT7, ERAP1, ANGPT1, PTGIR, CD9, CSNK1G1, PDE6D, LYPD5, KCNH2, KCNA2, MSR1, IFNG, TPMT, PDE1B, FGFR2, PTGES, EPHX2, CAPZA1, SLC15A2, GRM2, THBS2, DEFA3, LTBP3, STIM2, EGLN2, PRNP, CD86, CPQ, TEX14, SELP, CCR4, CREG1, CHRNA10, CD69, CCL28, PDGFC, CA13, VIM, PTPRN, CLEC4C, EIF2AK3, LTBP2, ATRAID, COL6A2, CD40, TACR2, P2RX5, COL15A1, VEGFB, NQO2, OCLN, ADAM12, IMPA1, LILRB5, SERPINB1, PIK3CA, HSD17B7, CELSR3, TUFT1, GZMA, C1QA, TRIO, RHD, LCAT, FCGR2C, TOR2A, ALOX5, MERTK, ADAM17, SRPK2, COL5A3, CD72, SLC12A9, IL18BP, FCRL5, TARS1, IL4, CDKL1, YARS1, DHFR2, PLGLB1, NOD1, PSEN2, CACNA1D, TNFSF14, PLEK, ALDH1B1, CYP4F3, MMP1, TBK1, FOLR2, PDGFA, DRD4, HTR6, BST2, GFM1, SORD, IGFBP3, HSPA5, FBLN7, CXCR1, FNTB, H1-4, PRSS53, TNNC1, KDM1B, WNT16, GPR15, ALDH2, CRB2, IFITM1, PSMB6, KCNH8, LSS, SLC22A15, TUBB2B, CD82, AMH, JAML, SERPINB10, MGST3, FGFRL1, GSR, PHOSPHO1, RNASEH1, TCN2, CD84, LY96, WNT10B, IFIT1, HSPH1, NFKB1, FXYD2, ICOSLG, IGFBP2, BRPF3, FAS, P2RY13, PLK1, HIPK1, DNPEP, MAP3K11, PPWD1, RIPK2, LEP, CACNB3, TNFSF12, HCK, GPC1, H4C16, PRR29, HSD17B14, IL15RA, PRPF4, IL40, KBTBD11, SERPINE1, CA2, SCP2, MAK, ST3GAL1, EDN1, CTSC, MELTF, TESK1, SERPINF1, CD58, KLKB1, LILRA3, IL6R, ANGPTL6, XCL1, SCN4A, MASTL, CLK4, SLC44A1, TKT, KHK, CEACAM6, CNR2, ADAMDEC1, TGFB3, NUAK1, COL17A1, P2RY14, HPGD, ADGRG3, ITGB5, ADGRE2, ABCC3, CASP7, CD164, GREM2, GYPE, TRPM2, AEBP1, ADGRE3, CYB5R3, PIP5K1A, PRKCB, PLA2G2C, CRELD2, SHISA2, SCN5A, MAN1B1, MCOLN2, SERPINB9, CACNA1I, MCL1, SERPINB6, ABCA2, COQ8A, CSF1R, HTRA3, H3C4, KIR2DL3, RYR1, CD59, MAPK7, GPLD1, FCAR, CYP2R1, TGM1, LY86, FASLG, GZMB, STK36, LRP8, EIF2AK1, RASGRP3, ITGAM, CDK12, LGR6, IL32, ABCC1, SIGLEC9, NEK7, CHUK, CD151, LGR4, NR3C1, DHRS3, MAP3K5, KIR3DL1, KLK1, METRN, GANAB, DMKN, RNASET2, NOTCH1, ESR1, ADAMTS13, SEMA3C, P3H1, JAM2, PLBD1, ANGPT2, KLHL32, QSOX1, STK38, B4GALT1, ABCC5, FLT1, LY75, PPARA, ACP5, ATP2C2, CACNA2D3, MAPKAPK5, BSG, ADAMTS5, S1PR5, C3AR1, STYK1, SIGLEC7, TNK2, CD247, FYN, TNFRSF10D, PTK7, ATP2A2, NMT1, TGFBR2, CD7, CEL, SERPINF2, WFIKKN1, SLC5A10, CACNB2, RIPK1, SLC22A5, SCNN1A, NUP62, TM2D1, LATS2, CCR8, YWHAG, CASP1, CRY2, DHODH, PAK2, CACNG6, CXCL5, DSTYK, DUSP3, SMPDL3A, GAS6, ULK4, GLUL, PIK3C3, GSTCD, SLC28A3, AMPD3, ABCC6, ATM, BACE2, PDK1, GRK4, CALCRL, GNLY, ITGB7, WNT3, CLSTN1, CD38, ADHFE1, NPC1, LMTK1, SLC4A1, NISCH, PTGS2, GPBAR1, TRPM6, WNT7A, CCL3L1, ABL2, CAT, OPN3, ST6GAL1, ALDH9A1, CD33, PROK2, DHRS9, PDCD1LG2, MMP24, MAPK9, PSMB3, MGAM, KLHL36, SCN9A, C1QTNF6, NCR3, CTSF, MAP3K1, ITGB3, GPR160, S1PR4, MTAP, H3-3A, GRK6, NAAA, ENG, SOD1, YES1, RHCE, ESM1, TOP2B, CASP2, MR1, BAMBI, CD8A, STK24, APP, MINK1, WNK2, TIMP2, GPR171, RNPEP, CDC25B, LOXL2, BTN3A2, GDF10, BPI, LTB4R, MANBA, RBBP9, PKD2L1, TLR3, LAMC3, ESR2, SF3B3, ENPP1, HEXA, KLHL24, CSNK1G2, EVI2B, SDC4, TRPC1, HABP4, CISD1, OLFML2B, SERPINB8, TLR1, IFNGR2, TPSD1, CDK15, LILRA4, PLA2G4B, SLC5A11, PCYOX1, SLC6A9, F2R, SULT1A1, PAM, GSTM5, KCNQ5, SLAMF6, ADGRG1, PIK3R1, UHMK1, FGFR1, PDE4B, PLIN2, TSSK6, OLFML1, HNMT, IGF2R, AGGF1, GGT5, PLGLB2, PLOD1, PIM3, RSPO4, PTGS1, CHST13, FN1, COL10A1, RARA, FZD3, ATP2B4, LNPEP, PDE3B, ACP6, GALE, MBTPS1, ABI3BP, CTSG, AKT3, ACP2, OXER1, KBTBD7, CD3D, ITGA3, NAGA, CSF2RB, MANF, EIF2AK4, CALU, CTSD, PDCD1, SLCO4C1, TF, AXIN2, LAIR2, HSPA1B, ORM1, P2RX7, SLAMF7, GPR35, CCL4, F13A1, HDAC10, COL27A1, CYP2D6, PRKCA, CAPN2, SLC6A16, PIP4K2C, PRSS1, P2RY12, EDEM2, TEC, CD37, HSD3B7, CCN2, MAG, GPX7, PDE7A, MRGPRE, ADAMTS17, ATP1B3, CHRNA2, CCNE1, FCRLA, FPR1, USP7, VN1R1, TNFAIP6, PTPN7, IL21R, SCGB3A2, PROZ, CTSK, LMCD1, LGALS1, FKRP, C4A, ST3GAL3, COL4A3, ABCG1, PI16, PTPN13, PLSCR1, CLEC11A, ACTN4, PDE8B, CDK10, TYMS, MPO, COL23A1, ANPEP, CX3CR1, IKBKE, GPR65, AURKB, TNFRSF1A, CDC42BPB, SLC39A6, MYDGF, KLHL3, ERN1, TMEM123, CDK3, RTN4, MSLN, HIPK2, RANBP2, PHKG2, LRRC4, CTNNB1, PTPRB, SULT1B1, IGSF11, CAMK4, IFNGR1, ENPP3, HLA-DRB5, KCNE1, NR2C1, FKBP1B, PIN1, CCL4L2, MAP4K1, ICAM3, NCAM1, PRR4, STK33, ERO1A, BICD1, VIPR1, OAS1, CD63, IL33R, CYP4V2, ADM, LMTK3, PDE9A, LILRB4, HCAR2, PHKG1, PSMB4, CETP, C2, IK, GSTM4, MAP2K4, LPAR5, AGER, MAPK6, MFAP1, CDK2, PTGDR, COCH, SQLE, ENPP2, TRPV5, PSMB11, GALNS, TTL, AQP1, FASN, PLBD2, TOP1MT, NEK1, HSD17B3, XCR1, TNFRSF18, DNMT3A, TFRC, STK35, SELL, FGF2, CAMK2D, PYGL, PCYOX1L, FBN2, CD209, QDPR, TPO, TUBD1, BMP8A, NR1D1, TG, COXFA4, NLGN2, KLHL22, KCNJ10, GDF7, CCND1, SLC2A5, HRH4, MOK, ADAM23, ERCC5, MAP3K13, PLXNB1, CYP26B1, RLN2, ATP1B2, IVNS1ABP, RAMP1, CYP11A1, PAOX, KCNQ4, ORM2, CD163, FSTL1, NCR1, KIF11, SLC18A2, COPA, AGRP, COLQ, ADAM9, EMID1, P2RX4, GGPS1, SIGMAR1, FFAR4, MVD, GUCY1A1, PPID, BTD, CLCN2, REV3L, JUN, DHRS4L2, VKORC1, PRSS36, GZMK, ASIC1, TNKS2, RIPK4, ADA2, FCRL6, BST1, THBS1, LEFTY1, ITGB1, PRKCE, LOXL3, GNS, CSNK2A2, RLN1, GPR162, TXNDC12, HLA-DPB1, IL7R, VDR, MMRN1, TNFRSF1B, IL24, GALNT2, TREM1, PDIA6, TLK1, ALOX15, ATF1, UPP1, NOS2, ATP2A1, PSAP, CSNK1A1L, RNASE1, RIOK1, GDF15, KDM1A, POGLUT1, PRCP, CR1, MGP, TSPO, CST7, BMP6, CCNE2, MCOLN3, GSS, P4HTM, TNFRSF14, ADAMTS6, CXCR6, CPT1A, DPP8, MAP3K6, DST, ALDH7A1, SMG1, CA4, PARM1, ITGAD, SLC12A2, MME, CYP24A1, ATP2A3, BCL2A1, NMB, CATSPER2, PPIF, TGFBR1, GPR68, EFTUD2, ULK3, LEAP2, CD44, NR3C2, MAPKAPK3, EDAR, NR2C2, HSPB1, HSD17B11, KCNJ15, DCK, HLA-DOB, KLRC2, COL19A1, CYB5D2, TMED1, CHRNB2, PRKAB1, EFNA5, HLA-B, CASP8, SRGN, MGMT, SFRP1, GPX2, CSF3R, LIMK1, DYRK4, PSMB5, GHRL, IL6, LILRA1, ALOX5AP, KLHL5, TYK2, CCNB1, STAT5A, RET, FKBP1A, MMP25, SMPD2, SLC40A1, EPDR1, GAPDH, SLC16A1, CDC42, PARP4, POMC, KLHL8, KIR2DL1, CCL3, ITGA1, CARM1, LINGO2, CD163L1, PTPRS, C4B, SMPDL3B, PRKD3, H4C8, CSNK1G3, OVGP1, GALNT1, TXNRD1, COL4A1, CXCL16, ACACB, VIPR2, S1PR3, MFGE8, ICAM1, PASK, LRRC4B, KLHL7, CDA, LY9, ITGAV, PREP, MAPK14, ERBB2, TRAP1, BPHL, CD55, NR1D2, NDFIP1, NRBP1, PINK1, MAP3K2, PRMT3, LPL, GAK, SNAP29, HDAC7, HLA-DRA, NAE1, TNFRSF8, BIRC5, SIRPB1, KCNK17, AKR1A1, KL, STK11, PRKAA1, CD47, HSPG2, ABCA3, LTA, ARNT, SPHK1, LILRA5, VRK1, STAT1, KALRN, SCN2B, LMNA, NECTIN3, RRM1, TRPM4, CD109, CHIT1, C5AR1, NOD2, IL4R, TPH1, CYP27A1, PPIL2, ITGAE, NLRP3, LMAN1, CHST12, GSN, MAST2, PLD1, PRKCQ, CXCL6, KCNMA1, CACNA1A, IL1R1, TNKS, GLB1, CCR1, FGFR4, ME1, CD300LF, ITIH3, GLP1R, POLE, CDC42BPA, ERBB3, GRIK3, IL2RA, FBLN5, ALDH1A2, IL12RB2, CD302, OLFM4, PMP22, TLR2, EPHB6, NEU1, KIR2DS4, TXK, SDR42E1, ALDH4A1, PPIE, HLA-DRB1, LIPA, CHST11, ITGA4, PZP, SLC11A2, STX1A, TMIGD2, SLC41A2, DHRS7, NBL1, NOTCH2, GRIN3A, IL17RB, MAP4K5, PIGF, CYP4B1, IL10, LDHB, FOS, MAP2K1, GPR27, PCSK5, CD207, PI3, SIGLEC6, EBPL, PEPD, SENP7, LIPC, WDR1, LAMC1, MMRN2, TFF3, MAST3, IGFALS, MPL, GGT1, KLRC1, EPHA4, TYMP, SCD, SCGB1C1, NCEH1, CCL4L1, CD226, KLHL17, PPAT, VKORC1L1, PDIA3, SCD5, CPXM1, PIM1, GPR183, HMGCR, CTSB, FCRL3, SMAD3, THBD, ABCB4, ACVR1B, DAGLA, A2M, TNFRSF4, LRPAP1, GP1BA, CHSY1, SRC, RPS6KA1, CDK8, CRISPLD2, GBA1, HAGH, CD177, FCGR2B, TGFA, LAMA2, P2RY2, ABCA13, PDF, TUBA1A, GPD2, PAK1, NCOA3, VCL, SLC2A1, CELSR1, RORA, RCE1, GANC, GPNMB, KCNS1, KMO, DLK1, CALM2, HLCS, HP, HLA-DQA2, ITM2B, CACNB4, DHFR, COL6A1, TNXB, FDFT1, CSNK1D, ADAM28, SCG5, GPA33, PPP3CA, VASH1, HLA-C, PIGK, TEX101, DLD, KCNG2, PRG4, SIRT2, KLHL35, IMPDH1, SCNN1D, PSENEN, EDN3, CD93, GPR55, ATRN, PTPN22, PEAK1, SULT2B1, BTNL8, CD53, FKBP9, PLA2G12A, PF4V1, PKD2, MMP14, SLC9A1, PRKD2, SFRP2, AGA, MAP3K10, CD1B, PTP4A1, SOAT2, ENTPD1, CDK11A, FOLR3, C6orf120, AMD1, MKNK1, GPR18, STK4, EPHA1, GFOD2, CD96, KCNH3, SNRK, CD27, MAP3K8, LILRA6, EPHB2, ICOS, MUC1, HYAL3, GPR135, PRSS22, RNLS, HBEGF, CD1E, PIK3C2A, IFNL1, MARK4, KCNK13, PLTP, AKT1, PDE2A, HPSE, IL27, SLC22A17, PGLYRP1, IL17RA, CCL2, FMO5, ELANE, MLKL, PDGFD, ALDH3B1, SMPD1, CHRNB1, CD36, TPCN2, EPAS1, PTPN2, UCHL1, TTN, ABCA1, METAP2, PTGFRN, CCDC3, MMP11, SEMA4B, ALDH3A2, ADAMTSL4, MPZL3, IGLL5, C1RL, FURIN, PLA2G4A, ITGB2, TNFRSF10B, IDO1, MAPKAPK2, EPHB4, PLAUR, CACNA1E, KLHL12, NKTR, VCAM1, EFEMP2, MMP9, CYP1B1, SLC5A6, KLHL20, RPN2, GPC2, LPAR6, MGLL, CLCN1, CA6, PDCD4, PGF, LIPH, CNGA1, APOBEC3G, CAD, GZMH, PIP4K2B, ACP3, CD300E, HLA-G, NCOR2, NAGLU, SLC6A12, PIP5K1C, CSK, F10, RPS6KA2, GRK5, NRP1, CELSR2, APEX1, HAPLN3, CPT1B, PDE6B, ALCAM, MDM2, SLC29A1, LPAR2, MAPK3, FCGR1A, VCAN, CASP9, EPHB1, LYG1, CNGA4, PPOX, DDO, SLC7A5, PSMB9, CYP2S1, RPN1, KCNK5, TRPM7, CA8, STAT6, LCN2, TUBG2, TNFRSF11A, RAMP3, CHST8, SLC7A7, ITGAX, VMO1, CXCL9, CSNK1E, FGFBP2, MC1R, ABCG2, PXDN, ENC1, SRD5A3, KIR3DL2, CA11, LARS1, PRKG1, KLRB1, KCNC3, BTN3A3, ZAP70, SLC5A3, ASIC3, USP47, LGMN, FAM20C, MAP4K4, RPS6KL1, APOD, TM4SF1, TGFBR3, RXFP2, AGPAT2, CAPNS1, PTPRJ, PROCR, TPBG, VSIR, PRKCZ, NR4A2, SIRT1, CD300C, MTOR, SNCA, IGFBP4, CILP, CDC7, EGFL8, F2RL3, MARK3, FAM20A, COL9A2, SPEG, MIF, FUCA2, STK17A, SLK, LIPN, SLC67A1, BRSK1, GPR83, C4BPA, JAG1, SSR1, CRISP3, LACTB, ROCK2, LDHA, CBR3, C4BPB, PDGFB, CAMK1D, PROS1, EEF2, STK32B, ITLN1, CYP2U1, SLCO4A1, SEMA4D, S100A9, CD200R1, SELENOS, DDOST, UGGT1, LPAR3, TGFBI, AKR1B1, FLT3, INSR, SRPK1, CES1, HTR3A, FFAR3, MAP3K7, SLC29A2, GSTT1, GPR42, ARSA, PTPRG, COL6A3, GSTK1, HIF1A, CPM, ADORA1, DAPK2, CDC25A, PPARG, FCGRT, SLAMF1, CACNA1H, SLC22A1, IL10RB, WNK1, MKNK2, STK10, UPK3A, KAT2B, ADAM10, ASGR1, DPYD, ULK1, TNFSF4, NCSTN, SLC9A3, H4C5, FNDC5, LTBR, LPAR1, GFPT1, PODN, SELPLG, PSMA2, APH1B, TRPC6, NTNG1, CXCL1, LMTK2, CRTAP, PARP1, REG4, CR2, S1PR2, ABCC2, SIK2, SLC3A2, PRSS33, CLEC10A, CHST10, GRN, CDK19, STK32C, CD68, NR1H3, ERP29, SLC47A1, RAF1, COL18A1, CYP2C8, PRKCD, RPS6KA5, SLC12A7, NPTX2, STK25, GYPB, SERPINI1, NRXN1, CD180, AIMP1, BMP2, ADAMTS2, ULK2, PTK2B, CCL23, ANG, LAMP3, CCND3, PRLR, PDE5A, CD1D, TRPV6, ENTPD6, APOA2, FPR3, TAF1A, CD1A, IFI30, PPP5C, CD300A, VCP, TGM2, PDE6H, IRAK3, KRT18, FGL2, ECE1, CDK9, BTLA, ENGASE, TUBB2A, ADA, SLC18A1, LTA4H, ITGAL, LRRN1, IGSF8, HDGF, SLC1A3, LAIR1, TUBA1B, SERPINC1, ENPP5, TNFRSF9, IARS1, CTSA, TNFRSF25, DHRS7B, CYTL1, ACTN1, SARAF, SSTR3, C5, THNSL2, EPOR, NT5E, RXRA, ATP2C1, TK2, DPEP3, SIK1, F2RL1, NEGR1, LRRK2, PLAA, INHBB, ITK, IL15, ST3GAL2, NMUR1, PCSK6, IL18R1, CDH13, ACVR1, PPIG, RIOK3, BMPR1A, SLC22A3, PLAU, SECTM1, TNFSF8, HLA-DPA1, SIK3, IL1RN, AHR, SPINT1, CASP6, SLC12A4, NAMPT, ENDOU, PRTN3, TUBA1C, NEK9, PIK3CG, MITF, RIPK3, ALDH1A1, H4C12, GALC, DUT, MADCAM1, FCGR2A, NTSR1, CCNT1, ALOX15B, CPAMD8, IL2RB, SERPINA1, BCAT1, DHRS13, CCR2, GCLC, CACNA2D4, DNMT1, ADORA2A, KLHL9, SLC6A6, HMOX1, MMEL1, PLA2G15, MUC4, BIRC2, PTGFR, ACLY, CBLN3, HCAR3, RARG, EMC10, PTK2, IL10RA, GAA, BCL2, KLRD1, FKTN, THRA, LILRB1, SEMA3A, CYP17A1, CD164L2, MGST1, ROCK1, GMNN
Column: 12672_2025_4014_MOESM1_ESM.xlsx-Table_S4-Table_S4_The_result_of_MR_analysis_for_PC

Genes (6): ADA, MARK3, ID1, PDE2A, NOD2, CD52
Column: 12672_2025_4014_MOESM1_ESM.xlsx-Table_S5-Table_S5_Heterogeneity_in_sensitivity_analysis

Genes (5): PDE2A, MARK3, CD52, NOD2, ADA
Column: 12672_2025_4014_MOESM1_ESM.xlsx-Table_S6-Table_S6_Horizontal_pleiotropy_in_sensitivity_analysis

Paper: PMC12712253 (part 2 of 2)
